Paper: PMC12196285
Source: Rummagene, which extracts columns of genes from supplementary tables. Genes are given as human symbols even where the study used another organism, and not in the table's order.

Column: microorganisms-13-01402.nxml-Table_1-Protein
Genes (8): CD63, CD9, GPX1, HSPA1A, PDCD6IP, RAB27A, TSG101, VPS28
